Paper: PMC7822523
Gene lists read by software from the paper's tables and supplementary files (Rummagene). Names were converted to human gene symbols, whatever the organism studied; row order is not kept.

Column: pgen.1009190.s004.xlsx-BMD_Genes_GWAS-Unnamed_2
Caption: derived genes at a 0 kB, 100 kB, and 250 kB distance range, respectively (**S3 Table**)  Overlap of the 200 BMD genes with GWAS genes based on the UK Biobank release.The distance dependency of the overlapping genes is shown in green, yellow, and blue, data sets. [9, 10, 55](XLSX)  Click here for additional data file
Genes (10): ADGRD1, ATXN10, DNMT3A, FRMD7, MCPH1, RAB11FIP3, RBPJ, SPIDR, SYN3, TCF4

Column: pgen.1009190.s004.xlsx-BMD_Genes_GWAS-Unnamed_3
Genes (5): ADGRD1, ATXN10, DNMT3A, MCPH1, SYN3

Column: pgen.1009190.s004.xlsx-BMD_Genes_GWAS-Unnamed_4
Genes (11): ADGRD1, ATXN10, DNMT3A, FRMD7, ITCH, MCPH1, RAB11FIP3, RBPJ, SPIDR, SYN3, TCF4

Column: pgen.1009190.s004.xlsx-BMD_Genes_GWAS-Unnamed_6
Genes (10): ACKR5, DAGLA, FKBP10, GHRHR, IQGAP1, ITCH, KISS1R, RAB11FIP3, STX8, WNT10B

Column: pgen.1009190.s004.xlsx-BMD_Genes_GWAS-Unnamed_7
Genes (31): ACKR5, ACSF2, ADGRD1, ALDH3B1, ANGPTL4, ANKRD11, ATXN10, CKB, COL1A2, CYP27B1, DAGLA, DNMT3A, FKBP10, FRMD7, GHRHR, IQGAP1, ITCH, KCNJ16, KISS1R, MCPH1, RAB11FIP3, RBPJ, SPIDR, STX8, SYN3, TCF4, TNFAIP1, TTC28, WNT10B, ZBTB45, ZNF704

Column: pgen.1009190.s004.xlsx-BMD_Genes_GWAS-Unnamed_8
Genes (28): ACP2, ACSF2, ADGRD1, ALDH3B1, ANGPTL4, ANKRD11, ARL4D, ATXN10, CKB, CTNNB1, DAGLA, DNMT3A, FKBP10, GHRHR, IQGAP1, KCNJ16, KISS1R, MCPH1, PLEKHM1, RAB11FIP3, SETD1A, SPIN1, STX8, SYN3, TNFAIP1, TTC28, TTLL4, WNT10B

Column: pgen.1009190.s004.xlsx-BMD_Genes_GWAS-Unnamed_9
Genes (38): ACKR5, ACP2, ACSF2, ADGRD1, ALDH3B1, ANGPTL4, ANKRD11, ARL4D, ATXN10, CKB, COL1A2, CTNNB1, CYP27B1, DAGLA, DNMT3A, FKBP10, FRMD7, GHRHR, IQGAP1, ITCH, KCNJ16, KISS1R, MCPH1, PLEKHM1, RAB11FIP3, RBPJ, SETD1A, SPIDR, SPIN1, STX8, SYN3, TCF4, TNFAIP1, TTC28, TTLL4, WNT10B, ZBTB45, ZNF704

Column: pgen.1009190.s004.xlsx-BMD_Genes_GWAS-Unnamed_11
Genes (17): ACKR5, ACSF2, CKB, CTNNB1, DAGLA, FKBP10, GHRHR, IQGAP1, ITCH, KISS1R, KMT2A, PLCG2, RAB11FIP3, SLC38A10, STX8, TTC28, WNT10B

Column: pgen.1009190.s004.xlsx-BMD_Genes_GWAS-Unnamed_12
Genes (45): ACKR5, ACSF2, ADGRD1, ALDH3B1, ANGPTL4, ANKRD11, AP4E1, ATXN10, CKB, COL1A2, CTNNB1, CYP27B1, DAGLA, DDHD1, DNASE1L2, DNMT3A, DSCC1, FARSA, FKBP10, FNDC9, FRMD7, GHRHR, IL6ST, IQGAP1, ITCH, KCNJ16, KISS1R, KMT2A, MCPH1, OGFOD3, PLCG2, RAB11FIP3, RBPJ, SLC38A10, SLC5A5, SPIDR, STAG3, STX8, SYN3, TCF4, TNFAIP1, TTC28, WNT10B, ZBTB45, ZNF704

Column: pgen.1009190.s004.xlsx-BMD_Genes_GWAS-Unnamed_13
Genes (44): ACKR5, ACP2, ACSF2, ADGRD1, ALDH3B1, ANGPTL4, ANKRD11, AP4E1, ARL4D, ATXN10, CKB, CTNNB1, CTSK, DAGLA, DDHD1, DNASE1L2, DNMT3A, DSCC1, FKBP10, FNDC9, GHRHR, IL6ST, IQGAP1, ITCH, KCNJ16, KISS1R, KMT2A, MCPH1, OGFOD3, PLCG2, PLEKHM1, RAB11FIP3, SETD1A, SLC38A10, SLC5A5, SPIN1, STAG3, STX8, SYN3, TCF4, TNFAIP1, TTC28, TTLL4, WNT10B

Column: pgen.1009190.s004.xlsx-BMD_Genes_GWAS-Unnamed_14
Genes (52): ACKR5, ACP2, ACSF2, ADGRD1, ALDH3B1, ANGPTL4, ANKRD11, AP4E1, ARL4D, ATXN10, CKB, COL1A2, CTNNB1, CTSK, CYP27B1, DAGLA, DDHD1, DNASE1L2, DNMT3A, DSCC1, FARSA, FKBP10, FNDC9, FRMD7, GHRHR, IL6ST, IQGAP1, ITCH, KCNJ16, KISS1R, KMT2A, MCPH1, OGFOD3, PLCG2, PLEKHM1, RAB11FIP3, RBPJ, SETD1A, SLC38A10, SLC5A5, SPIDR, SPIN1, STAG3, STX8, SYN3, TCF4, TNFAIP1, TTC28, TTLL4, WNT10B, ZBTB45, ZNF704
